Paper: PMC11932952
Gene lists read by software from the paper's tables and supplementary files (Rummagene). Names were converted to human gene symbols, whatever the organism studied; row order is not kept.

Column: Cytojournal-22-15.nxml-Table_1-DEGs
Genes (37): TPSD1 CSF3 FDCSP CCL26 IGLL1 ITLN1 ALOX15 CD36 TNF C1QB CTSG HLA-DQA1 VNN2 CAPN14 CXCL13 CYP1B1 CST1 FAM25A HLA-DOA DEFB4A CCK CEBPE TCL1A NTRK2 IGLL5 TPSAB1 CXCR6 CPA3 TMIGD2 FCGR3A PRB1 KLRB1 CCL5 CDH26 KRT6A FCRL5 PRB4
